Gene lists read by software from the paper's tables and supplementary files (Rummagene). Names were converted to human gene symbols, whatever the organism studied; row order is not kept.

Genes (427): AARS1 ABHD2 ABLIM3 ACSL3 ADAMTS1 ADGRG6 ADI1 ADM2 AFP AGFG2 AGRN AGT AHR AKIRIN1 AKNA AKR1B1 ALB ALDH1A1 ALDH3A2 ANGPTL3 ANKRD1 ANKRD11 ANLN ANXA1 APOE AREG ARF1 ARHGAP18 ARHGAP29 ASNS ATF3 ATF4 ATP5F1A ATP5F1B ATP5MC1 ATRN ATXN2L B2M BCAM BCAT1 BCL2L1 BTG1 BZW1 C1orf115 C2orf72 CA5B CALCOCO2 CALM2 CALR CAPZA1 CARM1 CARS1 CAST CAVIN1 CBX5 CCDC80 CCDC86 CCN1 CCN2 CCNB1IP1 CCND1 CCT3 CCT6A CD14 CD55 CDC25B CDC34 CDC42EP1 CDCA2 CDH2 CEBPG CFH CFL1 CHAC1 CHMP2B CIRBP CKB CLGN CLIC4 CLU CNNM1 CNOT6 COL18A1 COL1A2 COL5A2 COL9A2 COX6B1 CPD CPT1A CREB3L2 CREB5 CRIM1 CSF1 CTH CXCL8 DAPK1 DBI DDIT4 DDX23 DDX3X DENND5A DESI2 DHCR24 DHCR7 DKK1 DLC1 DNAJA1 DUSP1 DUSP5 EBP EDNRB EEF1A1 EIF1 EIF2AK1 EIF2S1 EIF3A EIF3B EIF3G EIF4EBP1 EIF4G1 EIF5 ELOVL6 ELP1 ENAH ENO1 ENPP1 EPB41L2 EPHA2 EPRS1 ERBB3 EREG ERP29 ERRFI1 ETF1 FAF2 FAM32A FASN FBN2 FBXO9 FDFT1 FGA FGF19 FKBP4 FLNA FLNB FN1 FNDC3B FSTL3 FTH1 FUT1 FYN G6PD GADD45A GAMT GAPDH GART GATA4 GC GDF15 GJA1 GLO1 GLUD1 GPBP1L1 GPC1 GPRC5B GPT2 GPX2 GRB10 GRK3 GSTP1 GTPBP2 GULP1 H1-0 H3-3A H3-3B HAX1 HDLBP HECTD1 HMGCR HMGCS1 HNF4A HNRNPA1 HNRNPA2B1 HNRNPH1 HNRNPU HNRNPUL1 HPGD HSP90AA1 HSP90AB1 HSPA8 HSPA9 HSPB8 HSPG2 HSPH1 IARS1 ICAM1 ID3 IDI1 IGF2 IGFBP3 IK IL18 IMPDH1 INCENP INHBB INHBE INSIG1 IRS1 ITGAV JAG1 JCAD JUN KDM2A KDM6B KEAP1 KIF20A KPNA2 KRAS KRT8 L1CAM LAMA5 LAMB1 LAMC1 LARS1 LDHA LDLR LGALS14 LGR4 LIF LMNA LONP1 LRATD2 LRP1 LRRC59 LSM3 LUM MAFF MAFK MAP1B MAP2K2 MAP3K11 MAP4 MCM3 MEGF9 METAP2 MICAL2 MKI67 MLF2 MMP14 MT-ND1 MT-ND2 MTHFD1L MTHFD2 MUC13 MYC MYL12B MYL6 MYO18A NADK2 NAMPT NARF NARS1 NCOA7 NEK9 NF2 NFE2L1 NIPSNAP1 NRCAM NRP2 NUDC NUSAP1 OGFRL1 PABPC1 PACS1 PCGF5 PCK2 PDE3A PDLIM5 PDZD8 PEBP1 PFDN5 PFN1 PGAM1 PHB2 PHGDH PIM3 PKD1 PKM PLCXD1 PLIN3 PLLP PLXNA1 PMAIP1 POFUT1 PON2 PPP1R15A PPP2R1B PREP PRKDC PRMT1 PROM1 PRPF8 PSAT1 PSMC4 PSMD1 PSMD2 PSMD3 PSPH PTBP3 PTMA PTPRF PVR PYCR1 PYGB RACK1 RALBP1 RALGAPA2 RAPGEF5 RBM39 RBMS2 RBMX RBP4 RNF41 RNF44 RPL10 RPL10A RPL12 RPL15 RPL3 RPL32 RPL36AL RPL4 RPL8 RPS13 RPS2 RPS26 RPS4X RSL24D1 S100A10 S100P SACK1D SAFB2 SAR1A SAT1 SCD SCNN1A SDC4 SEC63 SERPIND1 SERPINE1 SESN2 SETD7 SH3BP2 SHMT2 SINHCAF SLC12A2 SLC16A9 SLC18B1 SLC1A4 SLC1A5 SLC25A44 SLC35A4 SLC38A1 SLC38A2 SLC3A2 SLC43A1 SLC4A11 SLC6A9 SLC7A1 SLC7A11 SLC7A2 SLC7A5 SMC1A SMOX SMURF1 SNRNP70 SNTB1 SOD2 SOSTDC1 SPAG5 SPINK1 SPR SPRY4 SPTBN1 SQLE SRC SRRM2 STC2 TAF15 TARS1 TCAF1 TES TGFBR2 TGM2 TIPE1 TM2D2 TM9SF4 TMED5 TMEM106B TNFRSF10B TNFRSF12A TPM4 TRIB3 TRIM28 TSC22D3 TTR TTYH3 TUBA4A TUBB TUBB2A TUBB4B TUBE1 TXNIP UBA52 ULBP1 UNC5B VAT1 VCAN VCP VDAC1 VEGFA VGLL3 VNN2 XPOT YARS1 YWHAZ ZNF664
Column: 41419_2018_287_MOESM1_ESM.docx-0-Gene_Name
Caption: metastasis-associated genes in Huh7-shTR4 cells compared with those in their scramble cells (supplementary Table **1**)  Supplementary table1

Genes (17): AREG CCL2 CCR2 CKB DUSP1 EGFR FGF19 GAPDH JAG1 MMP2 MMP9 NR2C2 S100P STC2 TIMP1 TNFRSF12A VEGFA
Column: 41419_2018_287_MOESM2_ESM.docx-0-
Caption: 5.0 and synthetized by Biosune Biological Technology. The qPCR reaction condition: Step1: 95 °C, **2**  Supplementary table2

Paper: PMC5833398
